Paper: PMC9971254
Source: Rummagene, which extracts columns of genes from supplementary tables. Genes are given as human symbols even where the study used another organism, and not in the table's order.

Column: 41467_2023_35961_MOESM3_ESM.xlsx-FLAURA_osimertinib_arm-GENE
Caption: Tile plots indicating (A) acquired mutations in patients treated with osimertinib (n = **1**)  Supplementary Data 1
Genes (13): ALK BRAF CCND1 CCND2 CCND3 CCNE1 CDK4 CDK6 EGFR ERBB2 KRAS MET PIK3CA

Column: 41467_2023_35961_MOESM3_ESM.xlsx-FLAURA_SoC_arm-GENE
Caption: Tile plots indicating (A) acquired mutations in patients treated with osimertinib (n = **1**)  Supplementary Data 1
Genes (12): BRAF CCND1 CCND2 CCNE1 CDK6 EGFR ERBB2 KRAS MET NRAS PIK3CA RET
